Paper: PMC8659695
Source: Rummagene, which extracts columns of genes from supplementary tables. Genes are given as human symbols even where the study used another organism, and not in the table's order.

Column: pone.0260857.s004.docx-0-Gene_Symbol
Caption: **S2 Table**  Anal cancer genes.The comparison of normal anal mucosae with ACs yielded 355 differentially methylated CpG loci representing 86 discrete genes.(DOCX)  Click here for additional data file
Genes (70): RYR2, DPP6, FAM133A, SLITRK1, KCNC2, CTNNA2, NID2, GFRA1, PAX1, NKX2-6, RUBCNL, WDR17, ZSCAN18, PDE1C, TBXT, CALCA, SIM1, CTNND2, PEX5L, TAC1, KATNAL2, TRH, TCP11, ZIC4, SMIM43, OLIG2, ZNF177, CCDC181, GRIA4, NPTX2, NPY5R, NOVA1, RFX4, FMN2, SIAH3, ASCL1, EDNRB, PCDH10, ZNF582, MARCHF11, CA3, MSC, RALYL, SIX6, SALL1, DPP10, DCC, CLDN10, NALF1, SLC46A3, CCNA1, PENK, ZSCAN1, ONECUT2, ST8SIA5, NELL1, EPDR1, ZNF154, FREM3, ZNF529, SORCS3, PAX6, TMEM132C, GALR1, ZIK1, TRAM1L1, ADCYAP1, NPY, ATP10A, SDF4

Column: pone.0260857.s005.docx-0-Gene_Symbol
Caption: **S3 Table**  Cervical cancer genes.By DMR-defining criteria, 36 separate genes comprised of 173 CpG loci that significantly distinguished CC from normal cervical tissue were identified.(DOCX)  Click here for additional data file
Genes (35): ZNF135, FMN2, CLIC6, SORCS3, HLA-E, VSTM2B, PTGDR, PRRT1, DPP10, SLCO4C1, ZNF665, TRIM31, PAX1, NID2, ZNF154, NT5C3A, ST6GALNAC5, CCDC81, ZNF177, SDCCAG8, ZIK1, RYR2, MARCHF11, PEX5L, TRIO, ASCL1, ATP10A, KHDRBS2, WDR17, PDE4B, ZNF529, BARHL2, ZNF418, GRK7, ZSCAN1
